Paper: PMC10240347
Source: Rummagene, which extracts columns of genes from supplementary tables. Genes are given as human symbols even where the study used another organism, and not in the table's order.

Column: FEB4-13-1067-s010.xlsx-length-Unnamed_0
Caption: In Table **S1**  Table S1. FADSs gene locations and alternative splicing. In this table, the gene ID, protein ID, splice variant number, RNA/protein length, and exon/intron number, differing genome sites and other gene annotations are listed  Click here for additional data file
Genes (8): DEGS1, DEGS2, FADS1, FADS2, FADS3, FADS6, SCD, SCD5
